Gene lists read by software from the paper's tables and supplementary files (Rummagene). Names were converted to human gene symbols, whatever the organism studied; row order is not kept.

Genes (113): PMEPA1, TGFBI, MGLL, CFC1B, ADAMTS9, CTSB, PTGDS, MAD1L1, DSE, SH3RF3, CBLN4, FLT4, PLA2G7, P3H4, ADAM9, CTSH, THPO, APOA2, UNC5C, LY6E, CTSV, FSTL4, GDF3, SFRP1, CDCP2, SCG2, DKK1, PCSK5, CES1, SST, CDCP1, CER1, COL1A1, GGT5, TMEM108, HTRA1, STK26, TRABD2B, ARHGAP45, ADAM12, TAFA1, CA10, SMOC1, SEMA4G, COL8A2, CDH1, GSTT1, OIT3, DPF3, FREM1, RSPO1, ST6GALNAC2, SPP1, EOGT, LINGO1, OLFML2B, FGF8, RSF1, CHST11, AMY1A, FGF18, CHRD, TM7SF3, ISM1, CTHRC1, CCN2, NELL2, MTCL1, BMP2, SOWAHA, F8, ALPI, BRINP2, BDNF, TNFSF15, TRIM24, POMC, ASTL, OLFM1, B3GNT4, A2M, IGFBP2, CCN1, MCF2L, RARRES2, DMBT1, P4HA3, CHRDL1, DMP1, RGMA, IGSF21, FIBIN, FBLN7, R3HDML, SPOCK1, PLXNB2, SCG5, RSPRY1, NSG1, SEMA6A, VWA2, SLC35E3, MFAP2, APOA1, RET, SHH, B2M, EPCAM, LGMN, FST, GREM1, SLIT2, NFASC
Column: media-9.xlsx-Sheet1-Data_selection

Genes (109): ALPI, GGT5, SHH, SCG2, MGLL, LGMN, CER1, IGFBP2, FLT4, TNFSF15, A2M, P4HA3, CCN1, OIT3, COL1A1, FIBIN, ASTL, THPO, SLC35E3, UNC5C, MCF2L, ARHGAP45, CDH1, PLXNB2, RSF1, NFASC, OLFML2B, SMOC1, PMEPA1, NELL2, CTSV, FSTL4, PLA2G7, SH3RF3, TM7SF3, SPOCK1, SST, CFC1B, DMBT1, CDCP1, B3GNT4, RGMA, EOGT, AMY1A, CCN2, DSE, RSPRY1, ADAM12, SOWAHA, TRABD2B, CTHRC1, SCG5, B2M, PCSK5, GREM1, APOA1, RARRES2, ST6GALNAC2, SEMA4G, SPP1, R3HDML, LINGO1, CHST11, SLIT2, FBLN7, F8, FGF8, TMEM108, MAD1L1, EPCAM, DMP1, BRINP2, ADAM9, P3H4, GDF3, LY6E, MFAP2, RET, FGF18, CTSH, DKK1, SFRP1, TAFA1, CTSB, HTRA1, BDNF, RSPO1, COL8A2, CDCP2, ISM1, IGSF21, PTGDS, SEMA6A, POMC, OLFM1, TGFBI, FREM1, ADAMTS9, DPF3, CBLN4, APOA2, CES1, BMP2, FST, VWA2, TRIM24, CHRD, CHRDL1, CA10
Column: media-9.xlsx-Sheet1-Unnamed_9

Genes (99): ENPP3, SHH, IFI35, SFRP2, C1QTNF6, HMGB2, HTRA1, NPC2, APOA1, FSTL1, MFAP2, LAMB1, TWSG1, RARRES2, PKDCC, GSN, METRNL, WFDC2, APELA, FBLN2, GATD1, HMGB1, GLT1D1, AIMP1, SPOCK1, LGALS1, CLEC19A, GPX1, CER1, PTHLH, CCDC134, CFC1, NAXE, AMY1A, MDK, PTGES2, CYP26A1, FN1, HAPLN1, F10, DRAXIN, LPL, FST, RSPO3, GPX7, SPARC, PCSK6, IGFBP2, LAMA1, FGF8, SPON1, PRADC1, TGFB2, COPA, TNFRSF11B, NUCB2, FAM177A1, VCAN, C1QBP, MYDGF, GDF3, SLIT3, ANXA2, SMOC1, FRZB, TNFSF15, AGT, VWA2, FGF18, PLA2G7, PPIA, VTN, CXCL14, SFRP1, MIF, APOC3, THPO, SERPINE2, RSPRY1, CTSB, TGFBI, BMP2, TSKU, MAN2B2, RGMA, CCDC126, FSTL4, IDE, FAM3C, SCG5, NENF, HDGF, R3HDML, SERPINI1, PPIB, PTGDS, OLFM1, PDGFRL, CTSD
Column: media-10.xlsx-gene_fpkm_TS_HN_bulk_secreted_m-Unnamed_1

Genes (162): F10, C15orf61, APOA1, GFOD2, DKK3, CFC1, MDK, CPN1, VTN, SST, FBLN1, TWSG1, MFAP2, NRN1L, CLEC19A, PLA2G7, GPX7, THNSL2, CRLF1, AMY1A, CRTAP, VWA2, AGRP, MYDGF, PLTP, SCG5, QPCT, GSN, TOR2A, CER1, PCSK6, B2M, DRAXIN, FN1, PRADC1, METRNL, IFI35, TIMP2, CTSD, NPC2, GFER, GAS6, COPA, PTHLH, NAMPT, SPARC, FGF19, RARRES2, PCSK2, SFRP1, SFRP2, FUCA2, FSTL4, NXPH1, LTBP2, OLFML2A, BMP2, HTRA1, CHRD, APOC3, PLA2G12A, EDN3, FGF8, RNLS, MANF, TSKU, VASH1, CCDC126, PPIA, CTHRC1, SHH, DHRS11, SERPINE2, CRTAC1, CCDC134, ANXA2, CREG1, SEMA3F, GDF3, OLFML3, DPP7, PCOLCE2, CYP26A1, HYAL1, NAXE, PROS1, RSPRY1, WFDC2, SERPINI1, NOTUM, FGF3, PCYOX1L, DKK1, PON2, SMOC1, GATD1, THBS4, GNLY, TUFT1, OAF, APELA, HMGB2, OLFM1, FST, GPX1, ISLR, FAM3C, FGF18, THPO, FAM177A1, FRZB, PTGDS, LAMB1, NPTX2, SCPEP1, MFGE8, ISM1, NMI, IGFBP7, BTBD17, IDE, GLB1L2, SRPX, C1QBP, SPOCK1, TGFBI, BRINP2, CALR, MMP11, MAN2B2, CCDC3, PIBF1, LPL, CTSB, RSPO3, CLEC3B, PDGFRL, POMC, SVBP, GLT1D1, FBLN7, AIMP1, MIF, NENF, HDGF, FGF22, METTL24, GPX3, HAPLN1, LOXL1, HMGB1, SPOCK3, NUCB2, R3HDML, NPB, RGMA, PPIB, FGF4, SMPD1, PKDCC, PTGES2, RSPO1
Column: media-11.xlsx-Supplementary_Table_S4_-_scRNAs-Unnamed_1

Genes (82): RELN, TNFRSF8, PTN, ALCAM, CDH5, NGF, GHRH, FN1, F11R, OSTN, SCT, PTPRC, IL4, NMU, PRLH, IL16, CRH, GUCA1A, CRYGC, CALCR, CD40, NTS, PMCH, THY1, EDA, ERBB2, IL1A, TNFSF13B, ITGB2, CDH1, VTN, PSAP, NPVF, CD80, IL6, UCN, CD86, EGF, NCAM1, ENHO, APLNR, CD99, THBS1, NODAL, IL10, GDNF, BRD2, OCLN, PTPRM, SEMA3F, HCRT, AGRN, UTS2, LIFR, HGF, TRH, CCK, DMP1, EPGN, LHB, PROS1, MPZ, MIF, NAMPT, VWF, VIP, PTH, IL2, RNASE2, TNFSF10, NPS, NPY, THPO, ENTPD1, APP, CSF3, GCG, AVP, SEMA3B, TNFSF11, IGF1, CHDH
Column: media-13.xlsx-Sheet1-Orange_font_fpkm_10

Genes (263): NRG1, ADIPOQ, CSF3, RLN3, LAMA1, FGF6, WNT9A, CLCF1, WNT16, JAM2, COL1A2, IHH, NMU, PTHLH, ANGPTL2, XCL1, CGA, TRH, GAL, APELA, JAG1, RELN, GDF10, CADM3, ITGB2, WNT8A, GUCA2A, APLN, SEMA6A, SEMA6D, WNT7B, NPS, EPGN, NRG2, WNT4, BMP2, CD40LG, AREG, MIF, NRXN1, NMS, CDH5, TNFSF8, ANGPTL4, NECTIN3, WNT5B, NECTIN1, SCT, SST, WNT10A, TGFB2, FGF4, DMP1, WNT5A, CDH15, BMP7, VTN, NFASC, EFNA5, NRXN3, IL7, PTH, IFNG, SEMA5B, PYY, INHBB, CRH, SEMA3F, IL16, PTN, CDH2, NPB, WNT2B, NRTN, PRLH, FGF16, EFNA2, LAMC1, PDGFC, TGFB1, FSHB, GHRL, ALCAM, ARTN, INHBE, TGFB3, LAMB3, CD99, PROS1, GRP, SEMA4C, SEMA3C, CNTN2, NPVF, WNT3, COL6A2, SEMA3G, LAMB2, PRSS2, TNC, TNFSF13B, SEMA5A, BMP4, FGF8, PMCH, FGF20, HGF, NAMPT, THBS2, THBS4, SEMA3D, IL21, INHBC, COL4A2, COL6A3, HSPG2, FGF22, PROK1, IFNW1, COL4A1, FGF9, NRG4, TGFA, CDH1, HCRT, CCL17, BMP6, FGF2, SHH, GDF7, WNT8B, OCLN, COL6A1, UTS2, COL2A1, WNT1, EREG, IL13, IL6, POMC, TNR, EDN1, IL22, CD80, COL9A1, GDNF, MPZL1, GDF9, F2, PTPRC, EFNB2, EDN3, ENHO, PDGFB, PDGFD, DHH, THBS1, CADM1, RARRES2, LAMA3, GDF3, JAG2, BMP15, ANGPT1, PPY, FGF7, LAMA4, DLL4, VWF, PTPRM, IL10, CCL20, PDGFA, IL11, NPY, C3, TSHB, GCG, LAMB1, APP, CALCB, AVP, PENK, EDN2, NTF3, TNN, GDF11, ADCYAP1, TAC1, NGF, WNT9B, DLL1, BMP5, CNTN1, LAMA5, CD86, FGF5, WNT2, IGF2, MPZ, UCN, BDNF, COL1A1, LRRC4C, SEMA7A, KNG1, OSTN, GZMA, FGF10, SEMA3A, IL1B, AGRN, IAPP, SEMA3E, EDA, NEGR1, PROK2, GHRH, EFNB1, CDH4, NTS, MDK, EGF, SEMA6B, BTC, WNT11, FGF3, THY1, INHBA, WNT7A, GDF5, CCL4, FGF18, POSTN, WNT6, JAM3, NCAM2, FN1, VIP, UTS2B, SEMA4G, FGF23, DLK1, GDF6, THPO, PSAP, WNT3A, CCK, ANGPTL1, CXCL13, ANGPTL3, TNFSF10, CNTF, GAS6, TNFSF11, HBEGF, SEMA4D, NCAM1, COL9A3, FGF1, IL19, IL2, ENTPD1
Column: media-13.xlsx-Sheet1-Unnamed_2

Genes (240): BMPR1B, PLXNC1, TLR4, VIPR2, ITGA4, ACKR2, FGFR2, AVPR1B, CTLA4, IL21R, CRHR1, VIPR1, CCR4, EDA2R, NPBWR1, EDNRA, GPR83, MCHR1, CDH4, CCR6, GCGR, NEGR1, MET, CD72, GPR19, ITGA7, FZD4, EPHB3, NMUR1, IGF2R, GHSR, OPRM1, NTRK2, NECTIN1, EPHB2, CADM1, CNTFR, MC2R, PRLHR, JAM2, IL13RA1, PLXNA2, CD47, LHCGR, ACVR1C, CALCRL, FZD9, EPHA3, OCLN, TNFRSF11A, PLXNA1, SSTR3, CDH2, NTSR1, LRP1, NCAM2, CDH1, C3AR1, GFRA1, EDAR, ITGB1, FZD6, HCRTR2, MERTK, L1CAM, EDNRB, GFRA3, PLXNB2, FSHR, F2R, GPR37, SSTR1, FZD5, XCR1, AVPR1A, GUCY2C, NPR3, TNFRSF8, IFNAR1, GLP2R, ITGA11, F2RL1, PTH1R, PLXNA4, ITGA3, NGFR, FGFR4, PTCH2, CMKLR1, IL7R, DAG1, SV2C, F2RL3, NECTIN3, GALR1, FGFR3, GHRHR, FGFR1, SDC3, FZD10, GPR37L1, MRC1, NRCAM, CRHR2, EPHA7, TNFRSF13B, CD6, BDKRB1, IFNGR1, NLGN1, IGF1R, EPHA5, IL13RA2, PTCH1, ACVR1B, CNTN2, OPRK1, PLXND1, IL20RA, ITGA2, ACKR3, CCKBR, GFRA2, ADCYAP1R1, UTS2R, TYRO3, SSTR4, FZD1, TRHR, IL22RA1, BMPR1A, FZD3, CCKAR, SCTR, CSF3R, EPHA1, CCR5, MPZL1, TNFRSF10B, AVPR2, TNFRSF11B, SDC2, ITGA1, GALR2, CD28, IL10RA, ADORA2B, F2RL2, CADM3, ERBB2, CALCR, IL1R1, APLNR, TACR2, NRP2, CD40, PROKR2, MC3R, OPRL1, GLP1R, EPHA8, IL2RB, NTRK3, EPHA2, RXFP1, ADIPOR2, NPSR1, IL11RA, MC5R, NOTCH2, TSHR, EPHA4, CD99L2, MCAM, SV2B, SDC4, ITGA6, CD74, CDH15, NTRK1, NPY5R, NCAM1, CXCR5, SDC1, GRPR, INSR, CNTN1, CDH11, ADIPOR1, JAM3, NPFFR2, PARD3, ERBB4, NRP1, TGFBR1, CD4, PDGFRB, NLGN3, PLXNB3, CD99, FZD7, ITGAV, NUCLEOLIN, ITGA8, NPY2R, GALR3, ITGA9, CD36, FZD8, NOTCH1, ADORA2A, IL1R2, CMKLR2, NTNG1, MPZ, EGFR, NPY1R, BDKRB2, PDGFRA, ACVR1, IL6R, MPL, CDH5, FZD2, NPY4R, PTPRM, ADORA1, CD44, ERBB3, MC4R, PTPRZ1, TACR1, SSTR2, NPFFR1, CD226, SSTR5, NMUR2, NLGN2, TNFRSF13C, TEK
Column: media-13.xlsx-Sheet1-Unnamed_10

Genes (34): IL2RG, LRP5, IL6ST, CXCR4, IL10RB, LRP6, NRP2, PLXNA1, ITGB3, ERBB3, ACVR2B, ITGB8, IFNAR2, IFNGR2, CD44, ITGA1, PLXNA4, CNTNAP1, TREM2, TGFBR1, TGFBR2, IL1RAP, ITGB1, ERBB4, ITGB4, LIFR, ITGB5, ACVR2A, KDR, IL20RB, BMPR2, ITGB6, PLXNA2, ERBB2
Column: media-13.xlsx-Sheet1-Unnamed_16

Genes (334): PTCH2, KCNAB1, NCOA2, SOX8, TFCP2L1, TFAP2E, LZTR1, CAVIN1, AFF1, ZNF469, CRIP2, HOXA1, IRF1, JDP2, MID1, TBPL2, DACH1, FOXP1, THRA, ZHX2, LIN28A, THRB, SOX3, BRD8, LEF1, GRHL3, ESRRG, PDLIM1, EBF1, CDX4, ZIC4, GCM1, PDCD4, MRTFA, LRP11, LMX1A, GATA3, FOXI1, ETS2, CCND1, SMAD1, MAML3, MLXIP, RYBP, ZFPM2, USF3, TRNAU1AP, NFKB1, SPRY1, FUBP1, ABTB3, SIX4, SAMD4A, IRF8, MDFI, ATF7IP, MLLT10, SIX2, GBX2, ECE1, SMAD6, HESX1, ASXL3, MIER1, PDLIM5, SOX9, DAD1, MEIS1, PAX2, ZNF367, PHTF1, BACH1, MLLT3, GLI2, ZNF518B, ZMYM3, NSD1, FOXC2, BMP4, WDR1, TADA3, DBX1, SSTR5, GSC, ZNF516, FOXN2, PCNA, HES1, NSD2, PTCH1, SOX11, NANOG, SIN3A, TOX3, STOX2, ZMYND11, EYA1, SALL4, ING5, DMRT3, E2F8, CREBL2, TOX2, AATF, COPS5, SPRY2, MGA, ELF3, KREMEN1, TBX1, HIVEP3, SOX4, PNOC, CNOT1, ZNF217, ARIH2, ATF3, CSRNP1, ZNF521, EZH2, NR2C2, E2F3, ID3, IRX1, EOMES, SOX2, TBL1XR1, EHMT1, SPDEF, KLF15, RRN3, TP53BP2, NPAS3, DLX5, PITX1, BCL2, NCAM1, CHD7, ZNF277, MBD3, CRTC1, KLF6, HDX, CNTNAP5, CANT1, DBX2, DNMT3A, LMO7, TCF12, SETD1B, FGF3, ACTB, ZNF385C, HMGXB4, PHF10, NKX6-2, RUNX2, ZBTB1, PRDM14, HES5, VGLL2, ADNP2, CDR2, AXIN1, RFX4, HIVEP2, ZBTB35, SALL1, SMAD2, HIC2, BAZ1A, SETD2, ENC1, MSX2, SIX1, ZNF414, CEBPB, DNAJC1, DLX3, SPRED1, PBX4, PTTG1, CDX1, SP4, AXIN2, HEY2, KDM4A, CBY1, MTA1, LHX5, PPARGC1A, IRX3, RASSF7, HOXC6, SOX13, SMARCA2, HMGA1, ELF1, ASXL2, IVNS1ABP, MEIS2, GAPDH, RIPPLY3, NRIP1, LFNG, ZFP1, DMAP1, EIF1AD, ZBTB46, KAT2B, TGIF1, HMX3, DLX6, OVOL2, KLF3, LMX1B, MIXL1, CBX2, NFKB2, PITX2, TFAP2C, IRX2, FOXB1, LMCD1, MEF2D, HIF1A, ZNF462, HMGA2, ZIC1, ZNF821, RUNX1T1, MYNN, POGZ, WDR83OS, BHLHE40, FTH1, FOXM1, SIX3, BTBD6, NEUROG2, OTX2, HEY1, SOX10, ELF5, PDLIM4, GATA2, TFAP2A, CDX2, RFX3, CBX1, PAX6, NKX1-2, BCL7A, TLE1, TBX2, CDKN1B, RARB, GRHL1, NR0B1, ZBTB16, ST18, DMBX1, CSRP1, HIPK2, ZEB1, GRHL2, RFX2, CDR2L, ZNF423, RREB1, TSHZ3, TBX3, ZIC2, CNOT2, ZNF507, DNMT3B, BCL11A, BMI1, LIN28B, GFI1, NAB1, TGIF2, ZIC3, HOMER2, SOX1, INTS1, TRIM9, ZFHX3, VGLL1, ISX, SCML2, E2F2, TOX, KLF5, CITED2, STOX1, MSX1, RUNX3, CDCA7, HOXA2, IRF6, PAX3, PSIP1, PUF60, IGHMBP2, MYSM1, JADE2, TP53, CSRP2, EYA2, ZNF185, FRYL, LDB2, MBNL2, CYP26A1, FOXF1, LDHA, GLI3, MAML2, SALL3, SMARCD1, FOXI3, CRYM, SMAD7, SNAI1, GATAD2B, EHF, APOA1, CYP26C1, HOXB1, TRIM3, TRIM24, RNF14, LITAF
Column: media-16.xlsx-Main_signals_by_signal-Unnamed_0; media-16.xlsx-Main_signals_by_condition-Unnamed_0

Genes (333): ZFP1, NKX1-2, RNF14, DAD1, PTCH1, TBX1, EIF1AD, TOX2, BCL2, RASSF7, EOMES, ZNF367, DLX3, BMI1, ZNF521, HES1, KLF15, SIN3A, CDX4, KAT2B, IGHMBP2, ZNF821, DBX1, SOX4, ZIC2, POGZ, RUNX2, DBX2, ZBTB16, PAX6, CANT1, SOX2, CBY1, TOX, TFAP2A, SIX4, BCL11A, MSX2, HIPK2, CDX2, ASXL2, HIVEP3, TRIM9, IRX1, LHX5, TP53, HIC2, ID3, LRP11, DNMT3A, ATF7IP, FOXN2, KDM4A, SPDEF, MDFI, ZMYM3, FGF3, FOXI3, IRX2, GATA2, OVOL2, TBX3, CAVIN1, PCNA, RARB, PBX4, ZNF516, BMP4, E2F8, HESX1, AXIN1, SPRY2, EHF, TP53BP2, MLLT10, OTX2, CYP26A1, CRTC1, CNTNAP5, RYBP, RRN3, SALL3, GLI3, EBF1, HIF1A, COPS5, PDCD4, PITX2, TGIF2, LEF1, PSIP1, ZNF385C, GRHL1, FUBP1, CREBL2, NCAM1, GATAD2B, EZH2, SOX10, APOA1, DMBX1, PDLIM5, MRTFA, LMX1A, RFX4, NFKB1, BACH1, TOX3, TLE1, LIN28B, NRIP1, SALL1, FOXM1, GRHL3, TRIM3, ECE1, CDR2L, CCND1, NCOA2, NR2C2, TBX2, PHTF1, RUNX3, ING5, MAML2, MYSM1, MID1, ISX, JDP2, DLX5, SALL4, GSC, DMRT3, ZHX2, CNOT1, E2F3, HOXB1, WDR83OS, SMAD6, NKX6-2, ZNF518B, FOXB1, SOX13, SMARCA2, RFX3, PDLIM1, LMX1B, CDR2, HEY1, RREB1, ETS2, EYA1, SIX1, AXIN2, GFI1, SOX1, GLI2, VGLL2, SOX11, SAMD4A, ELF3, KLF5, TADA3, MTA1, GRHL2, HOXA1, FOXF1, FTH1, NSD2, GATA3, ZNF423, NFKB2, NANOG, ZBTB35, CRYM, LIN28A, RIPPLY3, ZNF217, CSRNP1, MBD3, LFNG, FOXC2, KLF6, PITX1, FOXP1, TFAP2C, ENC1, IRX3, NR0B1, LITAF, BRD8, NPAS3, BAZ1A, TRNAU1AP, ELF1, ADNP2, CBX1, MIXL1, STOX2, PPARGC1A, ACTB, ZNF462, ZNF277, USF3, TGIF1, PRDM14, AFF1, TFCP2L1, SP4, HMGA2, KLF3, HMGXB4, TSHZ3, MLXIP, FOXI1, ESRRG, HOXC6, SOX8, PTCH2, HOMER2, CDKN1B, THRB, GAPDH, STOX1, GBX2, MIER1, ZEB1, LDB2, CNOT2, ZIC1, MBNL2, CDCA7, SPRED1, ZNF507, NAB1, MYNN, ZBTB46, BTBD6, INTS1, TCF12, LMCD1, SETD2, SPRY1, DNAJC1, DMAP1, CEBPB, IRF6, EYA2, NEUROG2, SOX3, SETD1B, SCML2, PUF60, EHMT1, ZNF185, TRIM24, HEY2, SMAD1, PAX2, PNOC, SMAD2, ZNF414, SSTR5, DNMT3B, ZMYND11, MGA, RUNX1T1, SNAI1, GCM1, MAML3, CDX1, PTTG1, MSX1, KREMEN1, IVNS1ABP, ASXL3, CRIP2, PHF10, SOX9, KCNAB1, SMAD7, THRA, TBPL2, SIX2, HDX, CSRP1, TFAP2E, WDR1, MEF2D, E2F2, ST18, HIVEP2, IRF1, ABTB3, CBX2, DACH1, ZNF469, VGLL1, PDLIM4, LZTR1, FRYL, AATF, ELF5, ZFPM2, LMO7, CSRP2, RFX2, SMARCD1, CITED2, CYP26C1, IRF8, LDHA, HES5, BCL7A, JADE2, MEIS1, HMGA1, SIX3, ARIH2, ATF3, NSD1, ZFHX3, TBL1XR1, MEIS2, MLLT3, ZBTB1, PAX3, CHD7, ZIC4, DLX6, BHLHE40, HOXA2, ZIC3
Column: media-17.xlsx-HN_secreted_factors-Unnamed_0

Genes (27): AFF1, ZNF507, KLF6, MEF2D, JADE2, ZIC2, DNMT3A, CEBPB, ESRRG, SMARCA2, RNF14, HIPK2, IRX1, LHX5, CRTC1, HES1, IRX2, CDX2, MEIS2, SOX11, HOXA1, SOX13, CSRP1, KLF5, ZMYM3, TADA3, NSD1
Column: media-18.xlsx-Genes_reg_by_novel_sig-Genes_in_bold_blue_font_are_regulated_by_at_least_one_of_the_novel_secreted_molecules

Genes (24): TRIM3, VGLL1, EHMT1, CSRP2, EOMES, CITED2, KDM4A, GRHL2, GRHL1, PDLIM5, CDCA7, PDLIM1, DNMT3B, BTBD6, IVNS1ABP, BMI1, GRHL3, ZNF185, ING5, RFX3, LMO7, OTX2, MLXIP, TCF12
Column: media-18.xlsx-Sheet1-Unnamed_0

Paper: PMC11908251
